Paper: PMC9795847
Gene lists read by software from the paper's tables and supplementary files (Rummagene). Names were converted to human gene symbols, whatever the organism studied; row order is not kept.

Column: Table_2.xlsx-kegg_oxidative_phosphorylation-KEGG_OXIDATIVE_PHOSPHORYLATION
Caption: three KEGG pathways is that they all contain many genes encoding mitochondrial components ( **Table S2**)  List of genes belonging to KEGG pathways including oxidative phosphorylation, AD and PD  Click here for additional data file
Genes (129): NDUFA6 NDUFA10 NDUFS1 ATP6V1C1 ATP6V1G2 ATP5ME ATP5F1B NDUFS8 ATP5F1A NDUFB8 ATP6V1E2 ATP6V1F SDHC ATP5MC3 NDUFB3 ATP5F1E NDUFB6 NDUFAB1 ATP6V1B1 NDUFA5 UQCRHL ATP5PF ATP5PB COX6B1 COX11 NDUFB7 MT-ND2 COX17 UQCRB ATP6V1H ATP6V0E1 ATP6V0A4 NDUFS2 NDUFB10 ATP6V1D ATP6V1C2 ATP6V0A2 COX7C UQCRC2 TCIRG1 UQCR11 COX6A1 COX8C COX7A2 COX7A1 NDUFS3 UQCR10 MT-ND3 NDUFA7 COX15 MT-CYB SDHB COX4I1 ATP5MG ATP6V1B2 MT-CO3 COX5A ATP5F1C ATP5MC2 ATP6V0B NDUFS5 NDUFA9 CYC1 UQCRFS1 NDUFB1 ATP6V0D1 MT-ND4L PPA1 ATP5MF ATP6AP1 ATP5MC1 MT-ND1 MT-CO2 ATP5F1D ATP6V1A PPA2 NDUFA1 COX4I2 NDUFS7 COXFA4L2 COX6A2 NDUFB5 ATP6V0E2 COXFA4 ATP6V0A1 NDUFS6 ATP6V1G1 ATP5PD NDUFA11 MT-ND4 SDHD NDUFA2 NDUFV1 ATP6V1G3 NDUFC1 MT-ND5 NDUFV3 NDUFC2 ATP12A COX8A ATP4A NDUFV2 UQCRH COX7A2L MT-ND6 COX10 ATP6V0C MT-ATP8 COX7B2 ATP5PO ATP6V0D2 ATP6V1E1 LHPP NDUFS4 COX6C COX7B NDUFB4 NDUFB9 COX6B2 UQCRC1 MT-ATP6 UQCRQ MT-CO1 NDUFA8 COX5B NDUFA3 ATP4B SDHA NDUFB2

Column: Table_2.xlsx-kegg_AD-KEGG_ALZHEIMERS_DISEASE
Genes (163): ATP5F1C NDUFC2 CDK5 BID COX6C PPP3R1 ATP5PO NDUFA10 LPL COX8A PLCB4 UQCRC1 COX8C SDHA APOE NDUFS4 SDHC ITPR1 NDUFA1 APH1A RYR3 UQCRC2 GAPDH CALM2 UQCRB COX6A2 PLCB3 ATP5MC3 UQCR10 FAS CAPN2 CALML3 NDUFS2 NDUFB1 BACE1 MME NDUFC1 CACNA1S CALM3 ATP5PF GRIN2D COX5A NDUFB9 NDUFB3 CASP9 HSD17B10 NDUFV3 APP NDUFA9 CYCS UQCRHL GRIN1 COX6B2 APAF1 IL1B PLCB1 IDE MT-CYB CDK5R1 BAD CYC1 ATP5PD NDUFV2 NAE1 ATP2A2 NDUFS3 CACNA1D PPP3CB ATP2A1 GNAQ SDHB NOS1 MAPK3 ADAM10 COX4I1 ATF6 GRIN2A ATP5PB COX7A2 ATP2A3 PPP3CC CHP2 SDHD CACNA1C PSEN1 NCSTN NDUFS6 CASP8 COXFA4L2 PPP3R2 COX7B NDUFA8 CALM1 CALML6 LRP1 GSK3B ATP5MC1 COXFA4 ATP5F1B COX7B2 FADD MT-CO2 GRIN2B NDUFS1 NDUFB2 ITPR3 NDUFB8 COX7A1 SNCA CALML5 TNF PSEN2 MT-CO3 UQCRQ UQCRFS1 BACE2 MT-ATP8 COX6B1 NDUFS8 NDUFB5 COX7A2L PSENEN NDUFS7 CAPN1 APBB1 ATP5MC2 ATP5F1E NDUFB4 ADAM17 ITPR2 ERN1 CASP7 NDUFA7 COX6A1 NDUFS5 NDUFA5 GRIN2C UQCR11 MT-ATP6 NDUFAB1 CASP3 NDUFB6 MAPK1 COX5B ATP5F1D UQCRH NDUFA6 TNFRSF1A ATP5F1A EIF2AK3 COX4I2 NDUFB10 CACNA1F NDUFA3 NDUFB7 PLCB2 MAPT NDUFA2 PPP3CA COX7C MT-CO1 NDUFV1 CHP1

Column: Table_2.xlsx-kegg_PD-KEGG_PARKINSONS_DISEASE
Genes (126): ATP5F1C COXFA4L2 VDAC1 NDUFB8 SLC25A4 ATP5MC3 NDUFS3 CASP9 VDAC3 NDUFB1 UBA1 NDUFA6 COX5B ATP5PB ATP5F1A NDUFA1 SLC25A5 NDUFB3 ATP5MC1 NDUFV3 GPR37 UBE2L6 UCHL1 VDAC2 NDUFA5 NDUFA2 UBA7 MT-ND5 MT-ND6 COX8A NDUFS5 MT-ND3 MT-CO2 UQCRHL COXFA4 ATP5PO NDUFC2 COX7A1 NDUFS2 MT-ATP6 NDUFS6 NDUFA3 NDUFV1 NDUFB7 NDUFB10 ATP5F1B NDUFB4 HTRA2 SLC18A1 COX6C COX4I2 NDUFS4 NDUFB9 UBE2J2 SLC25A31 UBE2J1 COX6A1 PARK7 MT-ND4 PRKN COX7C COX6B2 ATP5PD ATP5F1D CYC1 NDUFC1 COX7A2L COX6A2 UQCR10 CYCS COX6B1 SLC6A3 SDHB MT-CO3 PPID SEPTIN5 UBB MT-ND2 COX7B2 UQCRC2 MT-CO1 SLC25A6 UQCRQ MT-ATP8 NDUFS1 UQCRB NDUFB5 NDUFV2 CASP3 COX5A COX7B NDUFAB1 SDHA MT-ND4L MT-ND1 SDHD SNCAIP SLC18A2 UQCR11 ATP5F1E APAF1 UBE2G2 ATP5PF SNCA UQCRH NDUFB2 NDUFA7 UBE2L3 NDUFS8 LRRK2 UQCRFS1 MT-CYB COX4I1 NDUFS7 UQCRC1 PINK1 NDUFA9 ATP5MC2 SDHC COX7A2 TH COX8C NDUFA10 NDUFA8 NDUFB6 UBE2G1
